Paper: PMC9241446 (part 14 of 50)
Source: Rummagene, which extracts columns of genes from supplementary tables. Genes are given as human symbols even where the study used another organism, and not in the table's order.

Column: DataSheet_1.xlsx-Supplementary_file_1-Unnamed_28
Caption: R-packages limma (28) and clusterProfiler (29) respectively. The gene set libraries for GSEA ( **Supplementary File 1**)  Gene set library for GSEA  Click here for additional data file
Genes (1434): SMAD2, PTK2, HNRNPU, KCNG2, SRP72, RAB7B, WNT11, ERCC3, FARSA, ADARB1, AKAP9, RPS3, CAMK1, NTF3, LDLR, KIF14, UNC5B, EWSR1, RAB11FIP2, SLC44A1, SLIT3, CHST13, UCP1, SBNO2, MTMR7, PACSIN3, CXCL3, RETSAT, AMDHD2, SC5D, ARFIP2, CCND2, DACT1, SNX30, WASHC2C, NLRP5, UQCR11, HSP90B1, FGF1, ELOVL7, UBXN6, CALCRL, CENPT, FHL2, HOXD3, AURKC, MUC2, LPCAT1, TAF1D, EXT2, MEN1, TRMT112, SLC11A2, LEPROTL1, GIMAP7, CASP8, PIAS4, GLRX, SLC26A6, GJC1, CRKL, NLRC3, PIK3R2, B2M, GK5, ZRANB3, RBBP8, SRSF2, LOXL2, ACAT1, APBB2, EFCAB7, TLR4, NPRL3, MAML3, DHX9, SNX27, ST8SIA3, ATP1A2, VIM, IL6, RANBP3, PSMD3, DEPTOR, OSBPL9, EHMT2, RAD54B, MTM1, RBBP4, ETS1, UFSP2, THBD, KLHL27, NUP205, PRKACA, ADAMTS3, ECI1, CHCHD5, FGF21, PPM1F, GABRB3, STRAP, CPEB4, USP2, EPO, BTRC, CRIP1, NTPCR, FOXO3, ABCD1, EXOSC7, MOV10L1, SRSF5, AK3, CUL3, ATP7B, LRP3, TRADD, SKI, ZNF12, KRT6A, CNIH4, EZH2, MAP2K1, PIK3C2G, DRD3, CLTA, NDUFAF5, NUS1, CDC73, SLC26A2, SATB1, CDC42SE2, NPRL2, PGK1, STXBP5, NOL3, APOD, NKX2-5, C3, RPS27L, SART1, AGTR1, XDH, FGF2, KNSTRN, TNC, ADO, GNG7, HMGB1, TBC1D15, ENPP1, GATA2, BABAM1, MPIG6B, ARRB2, SMN1, TCTN3, NLRC5, CELF1, CCN2, ERBB4, MRPL14, HFE, TOMM20, FPR2, TENM1, SHMT2, MSTN, HSPG2, TRPS1, PDE4B, JPH2, COL18A1, IQGAP1, KIF18A, MICALL2, RREB1, RAB20, PTP4A3, SLIT2, EPHB2, EPHA3, PSMD8, UIMC1, LRP1, MT-ATP6, BMPR1A, SUMO1, CELF2, ATP5ME, ADCY9, MEA1, ASCL2, APBB1, ZMAT4, PTGDS, IHH, CLIC5, CT45A3, UBXN2B, PINX1, TXN, RIMS1, ASAP1, CENPC, SLC5A5, SNRPD3, PROK2, PSMD12, FXR2, SLC38A5, DAG1, KDR, PSMD9, ITPR1, PLK3, RXRB, NKX6-1, TOGARAM1, TNIP2, ASCL1, HADHB, PC, MYOM3, TUBG1, CREB3L3, TRO, RELA, NKX2-6, RB1CC1, ADRB1, PYCARD, PSMD7, MT-ND5, CREBBP, SEC63, MYADM, ANK1, NPPC, PDE6A, XPA, SESN2, IRS2, GSK3A, SLC27A5, MECP2, FHL1, CRIPTO, PRKCD, SNX6, SHARPIN, PPP4C, GALNT17, CYFIP1, BRCA1, NUP62, GRAP, SLN, CLEC9A, CCL5, ROCK1, RPL10, BMP2, POLB, GTF2B, PRKAA1, ENPP4, CALML4, KIF3B, STRN3, POLR2D, METTL14, RIPOR2, CCL3L1, XRCC5, TRIM21, CYP1B1, CHTOP, BTG2, H2AB2, GPC3, FRY, LARS1, PNLIPRP2, SDR16C5, SCN1A, PRKN, SKOR1, GRM1, MAL2, TP53, DCTN2, MAML1, DDX5, LIMD1, USP6NL, PVR, STK39, CELSR1, TNFAIP3, CSTL1, RXRA, CCNH, EHHADH, NGFR, FGF23, HEXB, SLC5A6, DNAAF11, BLNK, ABRA, OSBPL10, SEMA3C, GPT, CBLB, CHST14, CHRNE, PLA2G1B, NR1H2, ITGB1, GPR34, CCNT1, OR5M10, PCSK9, STAMBP, RHOBTB2, CEMIP, BACH1, PON1, SOS2, DMPK, EXOSC2, PM20D1, ZBTB7C, HECW1, PRKG1, CTR9, BMPR2, BPIFA1, HTR6, CXADR, LCAT, NLRC4, BSG, SELENOK, GATA1, RNF7, CLPB, RIOK3, MAP3K9, DCLRE1B, APH1A, MGST2, PIK3CG, MAIP1, PAK1, TFDP1, NOS1, GTPBP1, COX8A, FUT8, AKAP13, ABCA7, SLX4, LPAR1, CD44, E2F8, SMG9, HPCA, SLC11A1, HENMT1, APP, STK4, CYP4F22, BAIAP2L2, GHRL, TXLNG, MTHFD1L, E2F2, AP2S1, AK7, CYP46A1, WHAMM, NRIP1, ATP2C2, SEH1L, KCNH2, ABCB9, BAG3, RIPK1, TIMM10, BECN1, NDUFV1, POLD3, GLS, MAGI2, GLRA2, RASGRF1, CITED1, RPL11, PPP1R10, ACAT2, RDH10, LILRA4, CCL19, MRM2, ADCY7, LEO1, NDUFB10, DVL3, ARHGDIG, CDC23, CBL, CD3E, TYMS, TNFRSF10B, NUCKS1, NT5C, NRK, XPC, GLI1, NSL1, PIM3, LARS2, SLC6A17, ITGA7, CEP57, RACK1, ZDHHC9, CNTF, NLRP4, BCLAF1, GPM6B, NTNG2, PCSK5, MDGA2, UBTF, OR6C2, JUND, PIK3R5, SCN2B, LRP6, IRAK1, PCSK2, NUP85, THBS1, PARD6B, OPRL1, RARG, SNRPD2, LGALS9, SLAMF1, RHBG, ADIPOQ, HSPH1, LDHB, SLC40A1, SHMT1, HAAO, KRIT1, PPARGC1A, TP53BP1, FKBP11, DPAGT1, SF3B3, MUS81, ALOX15, CDK13, VIP, GNG3, UHRF1, ACAA1, M6PR, TRIAP1, CTNNB1, RHOT2, SERPINF1, HUS1B, SKIL, PTPN6, LRP8, OR1A2, POM121L12, GTF2IRD1, ZNF236, LHCGR, FSTL3, CDC14B, CHD1, HMGCR, GJA5, STXBP6, TCF7L1, NDUFV3, PTPDC1, IL2RG, RAD9B, MRPL20, PSMD4, PDCD10, SNX2, USP36, FKBP10, AUP1, POLR2A, CASP3, WDR18, CHORDC1, CSF1, ATL1, CUL7, HSPB1, GLT8D1, TPR, PBLD, CYP2D7, PLPPR5, MRPL39, CCNL2, HDGFL3, COX7B, ETS2, GRM2, SLITRK2, CALCR, PABPN1, RASAL1, MOAP1, GPBP1, CCNF, TGFA, TP53RK, PHB2, TSG101, FZR1, KIF3A, DSCAM, GRIK5, GCNT4, CEBPB, FLRT1, SNCA, FABP1, NIBAN1, OMG, FNBP1L, ZFP36L2, ADCY2, CHRM1, TYMP, DLL1, NPHP4, SCP2D1, STX4, AGRN, GK, SEL1L, VASP, PPP1R36, HNF4A, MTA2, CFAP251, CBR1, ANTXR1, TRIM5, SULT1C2, PANX2, BLOC1S2, NUAK2, CD300LF, TNK2, POLR2G, LRRK2, GCM2, SCNN1B, THEM5, FZD3, PDK2, SLK, PLD2, NRP1, PYURF, GABARAPL1, NPHP3, TRIM8, PTPRO, RBMY1C, HS6ST2, DCLRE1A, CNOT3, THEM4, PAG1, ADAR, PLAU, SLC35B2, FOXC1, PREX2, CD84, SLC8A1, GBA1, HACD4, STX2, SOX4, S100A9, GTF2E1, SIPA1L1, RAB11FIP5, SAFB2, NDRG3, EZR, GADD45B, KNG1, CYP3A5, SHC2, PHETA1, CCT4, AMER3, AURKB, RILPL1, NBL1, NPR3, PRSS2, EDEM3, ZFP36, ATP6V1C2, CD2AP, SLC38A9, CALM1, PITRM1, HYAL2, CECR2, ICMT, AREG, PROZ, HSD17B1, HBB, NRAS, MAMLD1, MCM10, TIMM13, TNFSF13, CPNE1, SH3PXD2B, MTMR9, BNIP3L, NFE2, LRSAM1, ASMT, NDFIP2, AGPAT5, LY96, FZD10, PEX6, SRGAP2C, BID, TALDO1, DLST, XRCC3, GDF9, TWF1, BLM, SPAAR, MAP2K6, SDS, CNIH3, RNF111, POPDC3, LY6S, AGAP2, AQP1, NOD2, CARM1, CEBPG, ACP1, SLC22A2, CCR5, ATP6V0C, CLASP1, GOLGA4, VPS28, URI1, PTGER4, SPOCK1, ARSB, TRIM26, ST3GAL2, CD276, UBB, SCP2, SWI5, ADAM9, PTPRN, C1QBP, NDNF, ARAF, TECTA, CSTA, ADCY3, CCR7, PTK2B, SERP1, SAMM50, TTPA, EIF2B1, PSMB11, BMP4, MT2A, ROBO1, CEBPA, ESYT1, ERG28, SPRY3, NEK2, ROPN1, STBD1, CDH5, CTSK, IL12B, INS, MYLK2, TSPYL2, TRIM15, SUPT6H, MAP2K5, TAF1A, TCL1A, SLC30A1, CALML3, PREX1, PLPP2, TENT4A, SLC7A11, ATP9B, SULT2B1, KCNMB4, CCR6, EXOSC10, ITGAV, IRS1, SVBP, SOX9, RAB11FIP3, CD40, CHST15, SIAH2, ABCB11, ZNF430, PTBP2, OR2A25, LATS2, EPS15, SOCS3, SFRP1, LRTM2, EPHA4, IFT27, MGRN1, CCNL1, RAD17, FOXO1, GNG2, PLD6, UBR5, PIK3CD, CIB1, CASP12, TUBGCP2, KAT5, INPP1, IYD, RYR2, CYS1, KLK3, PNKP, UBE2K, UBE2L3, P2RX7, HRK, NEUROD1, DAGLA, EGFR, SPOP, SHOC2, MTR, ATP5F1B, ZIC3, STK11, DHX30, GPER1, BACE2, HTT, CNDP2, VTI1B, FRZB, OPTN, UBC, PLK1, GATA4, TNS1, OAZ1, DPP6, LATS1, STRA6, PTPN22, RPTOR, VTCN1, XRCC6, MECOM, GPRC6A, EPHA1, DPP4, AMACR, AKT3, MAPK11, MTA1, ADCY6, TRPV6, GPI, DNAAF19, ITGB3, RIPK2, PSMD14, STX6, MSX2, PHLPP1, NLRP1, PANK2, HTATIP2, SLC25A17, KLF10, RIMS2, MRPL1, FDFT1, MAPK8, TRIM6, SLC16A5, TFRC, IFNL1, CYP27B1, CHMP2A, PLK5, NKD2, ZNF268, ABLIM3, LAMP3, LARP1, CPNE7, HNRNPD, AJUBA, SLC7A10, HRH4, BMP10, CLU, PRELID3B, PLCB1, FKTN, PSMB10, GNG5, ZNF707, UBE2M, FABP3, SDC4, PFKFB3, PDCD6, ATOH8, ANKLE2, PLEK, NKD1, L3MBTL1, E2F1, LGALS3, TRMT44, BMPR1B, MAP3K7, TMED2, RALB, BRCA2, NTN1, CALM3, ZDHHC14, IL12RB1, HTR2A, INPP5K, FGFR4, GATA3, GRK1, DRD2, PDXP, TGFBRAP1, HAO2, GAPDH, TCF21, PKD2L1, RAMP3, RTF1, HADH, TLR9, CD244, TNF, TREM2, SPRR2F, PPP3CB, PSMC1, PDK4, SRC, INS-IGF2, POLR2B, MAP3K5, KCNJ2, MYH6, DLL4, SPG7, NOX1, SPTLC2, CDH3, ADCY4, IGF1, CCDC78, SAMD8, CDKN3, DYNC1I2, AKAP5, STX7, SPRR2G, RDH8, CAMK2A, NOLC1, CTSZ, SMAD3, ZC3H12A, AKT2, INSR, PPP1R15A, PPP4R2, DBT, DDX3X, PIPOX, WASF2, CELF5, SNRPE, NEDD4L, ABCG4, RAB6C, CYP4F2, CXCL6, RHBDF1, ACBD6, GPC1, EPHX2, MEGF10, HCCS, PAK4, EXOSC5, H4C9, SCX, LRP12, ATP4B, ELANE, GEMIN2, IL7, ZKSCAN3, STK31, CD34, ALOX12B, TM9SF4, TPST2, PCDHGB4, CLCF1, BCAS3, SPPL2A, STX11, HAS1, LRRC70, BMF, AGER, ATP1A3, NCLN, NOTCH1, IFI16, PIK3R3, KNDC1, NKX2-1, SEMA3F, GPHN, EFHC1, MT1HL1, UBE2D1, CKS1B, ATG4A, PLA2G5, DGKQ, PLCE1, DRD4, SREBF1, RAB40A, PSMD1, HEY2, IL21, SH2D1A, MAGOHB, GOT2, NR2F2, RTEL1, COA6, DPYSL3, TRPM4, ADCY8, FLT3LG, CCL20, PWP2, MSX1, NLRP3, CCL3, CTSH, KCNMB2, PRKCH, PAPOLB, VPS4A, JUP, CRABP2, AQP2, ZNF675, IRAK3, REG3A, HM13, RNF8, MCTP1, KRTCAP2, ADGRG1, AQP8, DCXR, P2RY14, FASLG, ALDH1B1, DLAT, ABHD6, NPM1, HYAL3, HCFC2, KANK2, IL12A, CFL1, ATP6V0A4, SMC3, ECE1, TIMP1, RIMS4, POLR2E, KCNC1, RPS4Y1, PGAP3, DEAF1, UBE2D3, MSI2, CASP1, SOX21, PES1, MUC1, CD4, PDE8A, CD86, OLIG1, ADRB2, NRTN, UBE3B, LMAN1L, ACTB, ST3GAL4, CDK1, APOE, PARN, RBM4, NOD1, PCMT1, PLA2G4A, RNF31, POLR2I, SLC44A2, MRPS11, ABCA12, E2F7, HPGDS, RUVBL2, ITIH3, ROMO1, PHC1, PCK2, PLXND1, CITED2, THY1, ANKRD1, RAF1, CD58, TBC1D14, HIF1A, YWHAE, SPRR2B, URM1, SIX4, GNG4, MAP2, SRSF7, SEC14L3, DDRGK1, CRHBP, TPM1, EP300, YTHDC1, MARVELD1, TERT, PLPP3, POF1B, STX5, HAP1, RAC2, PODXL, WDR43, PAK6, CDH2, PIK3R6, TANK, RPS2, AOX1, RAD51AP1, CSF2, POLE2, RAE1, PFKFB1, ECHS1, PPARD, IFT172, MAP2K3, HSPA1A, TMTC3, NHEJ1, OSBP, PRKCB, APELA, APOBEC3D, COMT, ANKRD2, NDRG1, FLT1, CASP2, IL23R, HNRNPF, CD36, SEMA5A, INPP5F, RAB22A, ZNF154, CHEK2, ZNF207, LYPD3, DVL1, PSEN1, BCL2L11, ANKRD17, GRIK2, BTG3, TNXB, DPYSL2, DTYMK, EPS8L1, BCAS2, AEBP1, FBXO5, RELB, GDF2, HEATR1, MAP3K20, F2R, ATP6V0A1, CSE1L, FMR1, CD200, FBXO7, ST6GAL1, UBE2D2, PIGQ, CHST12, PF4V1, SNRPB, ADCY1, ADORA3, TWIST1, MTA3, FEN1, TAS2R43, AURKA, MEAF6, NEXMIF, DBR1, MYL12B, CSF3, SULT1A3, TYSND1, REG3G, TERF2IP, POC1B-GALNT4, SERPING1, SRSF6, NRDC, ARHGAP17, CREB3L2, HES5, RXRG, PDLIM5, CX3CL1, CAPNS1, STMN1, HMBOX1, TIPE3, ADRA1D, SYT2, BABAM2, NLRP2, MEF2C, SLC5A2, RTN4R, MT-ND4, SLC8A2, KCNQ1, HORMAD1, JAG1, KAT8, PAK2, BMI1, CTCF, ATP6AP1, OPN1LW, CLDN3, BACH2, CYC1, TMPRSS6, ODC1, ZFP36L1, GHR, CORO1C, EXOSC8, SH3KBP1, DDX27, CASP9, TUBA3C, SMCHD1, ST3GAL6, PITX1, PPIE, PID1, AKT1, LIN7C, CYP1A1, LONP1, NCK1, TSLIG1, ECT2, MVK, TIMM50, FTSJ1, SNIP1, BEND2, PDGFD, DUSP19, BMAL1, HOXA5, MAT2B, LRP5, SLAIN2, SLC4A3, GYS2, ITGA11, ARHGEF7, UGT2A2, ATG3, ARPC1A, TBC1D16, RELN, FCER1G, GNPTAB, SIN3B, TARS2, STAT6, RNF222, ADORA1, TNFRSF10D, HEY1, RGS14, CDH6, SASH1, ALAS2, PRKCG, ASB4, ROCK2, FUT7, PMAIP1, PRDX3, RNF4, GRB10, FOXO4, STX18, CEP97, RAB1B, CENPA, HSD17B2, ATOX1, KAT7, SLC16A7, HACD1, CLASP2, ADIPOR2, RPS27A, IL6R, UBASH3B, NIBAN2, HK2, FSD1, STOX1, MAOB, OTUD4, NPSR1, ITIH4, RAB3A, AQP4, GGT1, ATXN3, TAF9B, PPM1E, ITGA6, MFF, STYX, PPCDC, CIRSR, WBP2, SERPINE1, ALKAL1, PCBD1, ICAM4, PPP3CA, ADCY5, HSD17B7, ITPR3, HSP90AB1, CALM2, KLF6, RAB40B, NUDT3, MARVELD3, DBI, GRM4, SOX17, NUP155, CDH1, KEAP1, VPS51, CREB3L4, GRIP1, LILRA2, SOX8, TIA1, AKAP6, OMA1, ATP6V0D1, CYP7A1, SLC35D2, PCLAF, LBP, NETO1, ANKS1A, ABL1, PDGFC, NFKB2, SLC22A24, OTUD3, IGF2, WWTR1, RAN, PTBP1, ARHGAP45, ABL2, RXFP3, ADAMTS12, FANCM, NOL6, PKD2, TNKS, BBC3, SOCS4, ACSS1, GALNT11, MVB12B, CLN3, SYK, ACER3, INPPL1, DXO, MT-ND6, RNF6, RNF2, NKAIN4, BEST1, GTF2H2, HTR2C, NLGN2, EVI5L, PDGFB, CORO1B, STON2, ALPK3, CHD5, FBLN1, FAIM2, PXN, MYC, STX17, OGT, RB1, FGG, TUSC3, ZNF274, STK38L, MARVELD2, ADIPOR1, MCL1, GJA1, SGMS1, PARK7, MRPL21, HK1, RAB21, C3AR1, NDST4, JARID2, BAZ2A

Column: DataSheet_1.xlsx-Supplementary_file_1-Unnamed_29
Caption: R-packages limma (28) and clusterProfiler (29) respectively. The gene set libraries for GSEA ( **Supplementary File 1**)  Gene set library for GSEA  Click here for additional data file
Genes (1397): AREG, KCNMB4, SIX1, LARS1, HMGB1, PXK, CEMIP, MST1R, TUBAL3, ERBB2, SLX4, CHI3L1, USP36, SH3BP5, DRD2, PLA2G4A, CLN8, NEUROD1, AURKA, PDK3, NETO1, KAT14, ZDHHC11, TSPYL2, CSHL1, MPST, GHR, ST14, MYL12A, BCL2, PPARGC1B, MEF2C, GTPBP1, DAPL1, MUC2, ADRB2, NUP85, TFG, APP, ARPC5, CPNE7, RPL14, SHARPIN, CLASP2, CNOT4, ALCAM, GPLD1, TAF6, BTC, RAB23, SEH1L, ADRA1D, ROCK2, DBF4B, PHACTR4, LMAN2L, MAP2K2, DDRGK1, PIAS4, ALDH2, OAZ2, CLU, CASR, SKOR2, STK38, IQGAP1, NDNF, NLRP6, LGMN, EPHA1, PF4, RBPJ, PYCARD, ABCC1, ZNF391, BLOC1S4, ST8SIA6, CCL4, OLA1, CXCL16, ATP5PD, SNRPB, CTSZ, LRP2, ID1, CKAP5, POLD4, SCN3B, SESN1, SOX4, FZD2, RPL11, ADH7, POLR2A, NDFIP1, CDH2, EBP, STAP1, THEM4, MTERF1, XPO5, CHORDC1, LIPC, RSF1, PAK2, UBXN4, EEF1E1, ATP6V1H, RMDN3, POLE3, CD2AP, CITED1, RPL36A, CCR5, STXBP2, PSMD8, ATOH8, SLCO6A1, KCNK9, TGFA, KLRD1, FYB1, MUS81, CACNG2, RAC1, PANX1, FGR, IL6, FBN2, GPC6, SLC16A6, RYR2, CXCR4, H4C12, DMPK, EPS8L2, CCNC, MRPL3, TERF2IP, ADCY7, RRAS2, INPPL1, PCOLCE, KIF5B, CELF5, THBS1, PIK3CG, MRNIP, CD80, BMPR1A, UBE2L3, MICB, HSP90B1, KHDRBS1, ST3GAL1, GHSR, BMPR2, HES1, E2F7, MAPK3, TLR4, SDS, TEAD1, TNFRSF13C, CD40, PPP4R2, PTPRO, BRCA1, PERP, GFI1, TIMM23B, PTEN, PDXP, MED13, ZKSCAN4, BCAN, ABL1, EPHA3, DRAM1, PURB, POT1, NOD1, ZFYVE27, LRRK2, NUP43, DNM1L, TRPM4, SH2D1B, EFNB3, NDEL1, SLC11A1, PMAIP1, MSR1, TIAL1, PINX1, CWH43, GPC4, CPNE6, MAPK12, VTI1B, PSMB10, RBBP8, NKX2-1, PRKACG, IRAK1, TCTN2, ABCB4, RGL1, PRKAA1, HINT1, CTSH, AQR, RXRA, GDAP1L1, SRSF1, NLGN3, SLC44A4, TLR9, SPTY2D1, INSR, PLEK, BTN2A2, MYB, SNX3, TIPIN, COG6, RAB29, F2, ALKAL2, CKS1B, ZNF750, CORO1C, RASSF2, CHST11, KMT2E, FDFT1, SEC24D, PF4V1, PXMP4, GSTT4, XPC, CAB39, SNTA1, TRPC5, MAP3K7, RAB11FIP3, MECOM, CDH6, SOD2, GATA3, C2CD4B, GBP4, SNX31, NPPA, ACADM, TP63, SNX10, PYURF, TNFSF10, PTTG1, OR13F1, CHAT, CHD7, BLK, ITIH1, PRKG2, HMGN1, ATP2C1, PSMB11, MTMR2, RPL10, MITD1, ADCY4, RAB41, DMGDH, NR2C2AP, FLOT1, PARK7, CETN2, GTSE1, MVD, TIMM9, ARF1, C4BPB, UBQLN1, HEXB, CAMK2B, RPL13, AHSG, CXCL5, SMARCB1, LLPH, STX17, RALB, NPM1, SLC4A4, PARN, FNIP1, PLA2G4B, LGALS9, ADCY3, MIDN, DVL2, SIRPB1, SHC3, AHCTF1, CREBBP, PLAAT3, C5AR2, VCPKMT, LEF1, PSMD2, GPHRA, TMEM108, NCK1, CDH5, F2R, FXR1, LRP5, BAG3, LRP1, ORMDL1, SGMS2, EFEMP1, STAT6, IGF2R, FFAR3, HRH3, INSL3, NOS3, RPS4Y1, SIX4, SF3B4, ADCY1, TSG101, SNX9, MRGPRE, DOT1L, TP53RK, SMAD3, FGF2, RAMP3, NKX3-1, MRPL4, BTRC, ITPR3, PTK2, GATA1, ITGB3, PROKR1, MYL3, BGLAP, SIK1, TXK, PODNL1, NLRP9, NLRC3, LCMT2, CSF2, CAPN3, ALPI, IRAK3, ZFP36L1, PSMD7, CCND1, AQP3, SRC, CPEB3, NHEJ1, SOX9, SPOCK1, SEMA3C, S100A11, MAP1LC3A, PSMD5, NUCKS1, NUP88, SPRR4, SLC22A25, CCND2, TRAF3, FTCD, PARD6B, PTDSS2, SLC5A4, GNG4, AIFM2, PIK3R1, PXN, CCL11, OSBPL7, CXCR5, RARG, SLC39A7, MEOX2, KCTD20, RPL15, FABP4, PHKG1, PNP, SLC3A2, STX5, SLC5A6, RIPK1, ARHGEF10L, CISH, CXCL6, PSMD10, BABAM1, UBC, STRAP, FUT8, DRD1, TEKT1, HAVCR2, CLASP1, SLC5A1, FBXO43, FBLN1, GPRIN1, DHX9, HSD17B12, EPHA4, PVR, E2F1, PCID2, GEMIN2, CSE1L, SEMA3F, RASIP1, GPR62, ME1, USF3, CD177, GNG5, F13A1, ARG1, TUSC3, C4A, CD1D, H4C11, ROCK1, STOX1, GLI2, PSMD6, TNIP2, GPER1, CHRNG, ASZ1, FPR1, RIPK2, USP1, MAP10, FZD6, CRACR2A, ALDH3A2, RAB40C, DENND5A, HCRTR1, HYAL4, FZD9, SYK, RETSAT, CNGA1, IFIT2, GGTA1, TRPC3, NUP42, HPCAL4, NOD2, ACADS, SLIT2, IL21R, MICAL2, WDR45B, HERC2, BRD2, VTI1A, PLA2G4C, ACACB, MICALL2, IFIH1, ARL6, BPTF, ZFPM1, ARRB1, BACH1, TRADD, AVIL, NPRL3, MVK, TSPAN33, RAB40B, PANX3, MAPK7, NDUFB8, GBA1, RASD1, FGF23, PRKCE, RNF8, RIPOR1, PREP, IL27RA, UBE2D3, HSD17B6, MAP3K9, ELL, ATP5MC3, KIF15, SHANK3, IP6K2, CXCL3, RPN2, ATXN3, WFS1, NHERF1, ACVR2A, GBF1, NSD2, SEMA5A, OPA1, S100A8, YWHAE, KAT5, TNKS, DSE, MEDAG, ATP5MF, SLC9A1, GRIK3, ANOS1, AGPAT5, GATA4, OPALIN, LBR, NLRP2, IFI16, DLL4, COL11A1, PDIA3, DFFB, ZNF16, RPA2, PTGFR, HSPB1, MARS2, HERC5, HNRNPA1, NKX2-6, DBI, C9, TPR, MAD2L2, BCCIP, KIF11, HDAC9, NOTCH2, DAGLB, PROC, SLC18A2, SPRR2A, SEC11C, TLR3, MPO, PPP3CB, INS, CEL, GPR26, ACTB, KMT2A, MAP2K1, PNLIPRP1, RAF1, FLT3LG, STAU1, CCNY, PSMD4, MAGOH, VPREB1, PBLD, KLRG1, TPM1, GAR1, SMAD2, TCAF1, RTEL1, TIRAP, ATP6AP1, ACOT11, IKZF1, GSK3B, SERPINF2, YTHDC1, TM7SF2, ARSA, CHRDL1, TMEM196, GRIK2, ELL2, ZFP36L2, SASH1, TBC1D12, CASP8, ASB1, PPARGC1A, USH1C, RPL17, SEPHS1, PPP1R15A, SUSD4, TOB1, GAL3ST4, PTPN22, XBP1, FASLG, MAT2A, CD14, SLC8A3, ATP6V0D1, FDPS, PAEP, CYP2D6, MAP2K4, AKAP13, HES5, PIGP, PKD2, TRA2B, HAAO, NDUFB4, SP100, MIXL1, S100A10, DROSHA, LRRN2, MCCC1, AICDA, RPN1, UGT1A9, DDR2, ATP4A, RNF19B, CDH4, SYNPO2, OPTN, STK3, PHLDB2, PIK3R2, FLCN, ITGA2B, SRSF6, ACVR1C, KIF20B, SFN, HSPB7, NTN1, TEAD2, ABHD2, PRDM16, ATP6AP2, BBC3, EXOSC10, HTR2B, PARD6A, KCNE2, PPAT, BPIFA1, MEIOSIN, STC1, JAG2, DYNC1I1, FADD, PCK1, PYGO1, DIRAS3, TMPRSS3, HSD17B2, SLC38A4, SNX33, TYMS, NGFR, CLIC4, BDKRB2, AP5Z1, ERBB4, RSPO1, UGT2A2, EIF2B5, CCND3, HSPA1B, SRPX2, BRCC3, RNF31, POM121, CCL3, P2RY8, CSN2, TOP3A, GTF2E2, FKTN, ABCG5, NLRX1, EGFR, S1PR1, PRKD1, HDAC4, ZBTB1, UBE2M, POLE, STXBP6, PPP1R27, NHERF4, SPOP, CELF6, CD86, PRELID3B, CTNNB1, AXL, RBM4, AMBRA1, TANK, DAXX, SOX3, DHX30, DDX25, CASP3, ATP6V0A1, ABCA7, HACD3, EXOSC8, KCNE5, SFRP1, VPS52, NXT1, PPID, SLC23A1, ARL6IP5, CREB3L2, HECW1, PTK6, MGST3, NWD1, TCEAL7, HADHB, AQP7, CDH9, HMOX1, SPN, SCARB1, TOPORS, CBS, RND1, GC, HOXB1, CHTOP, RNH1, CST4, ARV1, DRD4, CDK20, ADCY9, GRM1, TMEM67, CCNL1, PCSK6, ANKRD1, RAB21, SMARCD1, RPS3, CHMP4B, TNFSF14, MYH14, EP300, SOX18, VPS4A, ATP6V0A2, CASC3, NIBAN1, BRCA2, CYP7A1, HIF1A, IFNL1, PAK4, FARSA, PRSS2, EEF1AKMT1, CH25H, NUDT7, FKBP3, CYP3A7, CDK1, APOE, LILRA4, PSMD9, ACMSD, PSEN1, HSPD1, CD7, GRP, NPHP3, PRX, ATP1A3, VPS18, CREB3L4, DEFB1, SWI5, KNG1, HNRNPU, MTHFS, RNF34, ZC3H12A, IRS2, RASGRP4, AQP1, POLR2H, ST3GAL6, CCRL2, BMP4, SLC22A13, SHC1, ATF6B, ZNF154, GLS, SLC7A1, IFITM3, FGF20, CSH1, STXBP1, GALNT10, CRACR2B, SPTBN4, PTPRR, MYH6, PAFAH1B2, RELA, MAPK9, HK3, PCSK9, BLOC1S1, STX6, SYNE1, NKD2, NDUFB7, GDF5, NTSR1, ATP6V0A4, DPYSL3, CALM1, BMP3, POLR2D, NDUFV2, PRICKLE1, ROBO2, UNG, AGFG1, MAGEA2, TWF2, UBASH3B, ZNF268, GNG2, KYAT3, GPSM2, RIGI, UCP1, EXPH5, VLDLR, TOMM20, BBS7, LRRC4, PIP4K2A, SKIC2, PRIMPOL, CDKN1A, SMAD5, CHEK1, CALM3, TIPE3, ATF4, KIT, ARAF, MRPS10, LCAT, GRM3, NTF3, TWIST1, MYH11, CIRBP, SH3PXD2A, PLA2G6, CDC23, BCL11B, LEO1, AURKB, ACAT2, CNOT9, WNT1, HSF5, LPCAT1, IGF2BP1, HADHA, PLAT, GSTK1, THEM5, GRM5, RAB5A, DYNLRB2, SLC44A3, BCL2A1, HSF1, SCN5A, BOK, GLIS2, HENMT1, GBP1, CUBN, NR4A1, PARD6G, GNG3, LMAN1, RRS1, BAG5, NLRP7, ADCY5, SLC4A7, PDE4B, CCL19, CREB3L3, VPS54, U2AF2, ACER2, CYFIP2, HYAL2, PDPN, PRKN, AHCYL1, ERCC3, RYR1, LY96, EIF5B, NOS1, RHOBTB2, FLVCR1, WASL, PRDM12, PACSIN1, EGR2, HS2ST1, MAP2, APOL2, POLR2E, IDI1, KDM2A, WNT4, ZNF22, SSH3, ACSM2A, CLDN3, PDK2, CHP2, LAMP3, FLNB, CLTCL1, ORC6, PDCD4, GRTP1, AAAS, ALG5, WASF3, SYT10, TECTB, SARAF, APOD, BICD1, RIMS1, EHD1, CRHBP, ADIPOR2, TNNI1, IGF1, RUVBL2, CHSY3, HGF, CALML4, NUMA1, SH3BP4, TAF1B, MEIOB, TFDP2, RALA, BMAL1, AKT2, TNFAIP1, MYH7, DDX3X, KDM1B, HOXA7, ATM, APOH, RANBP3L, CHEK2, SETD2, RPS16, IL26, HLA-DRB1, HMMR, FZD8, IKBKG, PDCD10, GPC1, IFITM1, ASAP2, HYAL3, RPS26, DHX33, PRKCB, SERPINF1, HFE, CYTH3, EPHB2, KDR, DDX39B, BTG2, NEU3, ALG1L2, FMR1, FOXC1, IGSF22, STX19, KLF11, DUSP10, SYNE4, TNIK, SGPP2, TMEM161A, PRKCD, MAML2, TMEM74, TFAM, SEC31A, GDPGP1, AGPAT1, NVL, PRCP, FOXO1, ADCY8, TDG, GALE, ATP1A4, POPDC1, MLLT11, KIF2B, PRMT1, FCER1G, CYP1B1, RHOBTB3, PDCD6, PPM1F, SHMT1, SOCS2, NKX2-5, ASCL1, HSD17B8, MTMR6, ASAP3, NLGN1, MCM3, NDRG4, MLLT3, JAKMIP1, PKD2L1, RUVBL1, GRK4, CSF3, KIF20A, LIAS, PTK2B, PIK3R3, PCK2, NT5C3A, PIGY, PPP3CA, IRX5, BAIAP2L1, MYOC, ING2, SEMA5B, PITX2, GJB6, CCR7, BTBD3, SLC30A10, TRIM4, PLCE1, NOCT, COG7, BLM, ELOVL3, DERA, LRP4, ADAM8, CYP1A1, FUT3, SAFB2, UBA52, GNG10, PAPOLA, PSMD1, OPHN1, LRP6, POLR2B, CASP9, TUBB3, GADD45A, LBP, MTHFD1L, NDUFAF6, TBC1D17, PRSS1, PLK4, TPPP, SDC4, SLCO1C1, PRKCI, NUP160, TKFC, TMEM50A, HMGB2, MRPL11, GPR4, PNPLA8, CSNK1D, HK1, SCT, MDH2, MIS12, HORMAD1, SHH, SQSTM1, SLC16A8, NCLN, MAP9, PLN, CARD11, UBE3D, RPS27L, ARHGAP35, MAP3K7CL, POLR2K, GPR20, DGKA, GLO1, AP3D1, CX3CL1, UBXN2A, ATP5ME, HNF4A, UTRN, LY6H, CD81, ACOT13, ACP1, MTA1, COX6A1, MAML3, GLUL, CTSO, CPTP, BARD1, RFX4, SACK1B, SCP2, CD3D, SMPD2, ALDH7A1, CAPN6, EBI3, ATG5, RNF5, VPS4B, IDO2, AKAP4, SRSF9, TCL1A, PRKAG2, SCFD1, MOAP1, OR4F6, ZDHHC23, CD3E, PLA2G4E, AP2A2, RPTOR, COX15, VPS11, SOCS1, RELN, TLR8, GJA5, DDX49, TINF2, MEA1, KIF14, TLK2, STRA6, SHOX, FASTKD4, REG3G, FIS1, PI4K2A, CUL1, HNRNPR, C1QTNF4, UNC5B, MAP3K8, RACGAP1, AKR1B1, RASGRF1, CDH1, RAE1, GRK2, CELSR1, CENPA, PPP1CC, PTGDR, TRIO, MAP2K3, KLHL35, DMD, CCT3, SYT1, PCSK7, FBXO4, NPAS4, DLL1, PLA2G1B, GALNT16, SYNCRIP, RNF7, RHOT2, SYNDIG1, C5, AMER1, GTF2H2, ARHGAP44, PIK3AP1, CHAC1, NNT, CAMK2A, SNCA, COX7B, AMOT, WWC1, UBE2L6, NSF, CFAP126, RTP2, E2F2, CLTC, SLIT1, CIAO1, FCF1, SLC17A9, PUM2, LONP1, MVB12B, AKT1, AQP8, CIB1, ZDHHC4, ATP6V1C2, LAMP2, DUX4, HMBOX1, SREBF1, MAP3K20, RAD51AP1, SCNN1B, BMP10, NRARP, MSRB1, ATP6V0C, CDKN2AIP, NRXN2, TNFAIP3, TRABD2B, SCIN, RAD9A, ZFP36, SIRPG, LDHA, HTR2C, HTRA2, COX4I2, EXOSC6, TBX1, UBR2, PLA2G5, POLR2J, ADCY6, MUC1, TFPT, CBLC, ARHGEF7, SERPING1, TBC1D15, PCDH15, ITGB2, CHRM2, GRSF1, NLRP3, PRKCG, FZR1, NRAS, ABCC6, PAPSS2, MYOM1, SEMA7A, LIMD1, EXOSC7, TESK1, PRKRIP1, MTMR3, STX11, PFKFB1, SIAH1, ABLIM1, ADCY2, PAK1, RAP1A, NT5C2, LAMC3, STXBP5, FCGR2B, OR2I1, CTSL, POLR2C, LRRC4B, PTN, CLP1, NBAS, FKBP10, PBX4, SPPL2A, CDCA5, RPS27A, C1GALT1C1, SLC7A11, ARHGAP6, NMRK1, ALOX15, PSMD14, ZFYVE1, AKAP6, MYC, NT5E, XRCC5, GJA1, LRPAP1, PIGQ, RACK1, MDM2, SLC6A15, PTPRJ, SERPINE1, ATP6V1F, ATP7A, PC, STX3, HIRA, PPIE, DVL1, JAG1, WNT8B, SGCG, SIN3A, ATP5F1B, CLIC6, TCAP, ANK2, SH3D19, GPR75, ATRAID, ATP6V1E2, IARS1, MSMO1, SULT1E1, FZD1, ISOC2, CRCP, CEP97, PAGR1, RTF1, VAPA, TNF, CCNK, BAZ1A
